Paper: PMC12445501
Source: Rummagene, which extracts columns of genes from supplementary tables. Genes are given as human symbols even where the study used another organism, and not in the table's order.

Column: pone.0332276.s003.docx-2-S1
Genes (13): RPS13, RPS15, RPS16, RPS17, RPS18, RPS19, RPS20, RPS21, RPS23, RPS24, RPS25, RPS26, RPS5
